Paper: PMC9830801
Source: Rummagene, which extracts columns of genes from supplementary tables. Genes are given as human symbols even where the study used another organism, and not in the table's order.

Column: 12885_2022_10464_MOESM1_ESM.docx-1-Interaction_target
Caption: The mirIDP 4.**1**  Additional file 1
Genes (6): BMI1, YY1, EZH2, TP53, MYC, LATS2
